Paper: PMC10784696
Source: Rummagene, which extracts columns of genes from supplementary tables. Genes are given as human symbols even where the study used another organism, and not in the table's order.

Column: mmc2.xlsx-Table_S2-Table_S2_List_of_human_Epigenetic_regulators_ERs_used_in_our_analysis
Caption: the top 100 ER-pathway pairs, involving 31 ERs and 13 immune pathways (Figure 1C; **Table S4**)  Table S4. The top ER-pathway pairs across cancer types
Genes (684): A1CF, ABRAXAS2, ACTB, ACTL6A, ACTL6B, ACTR3B, ACTR5, ACTR6, ACTR8, ADNP, AEBP2, AICDA, AIRE, AK6, ALKBH1, ALKBH3, ANP32A, ANP32B, ANP32E, APEX1, APOBEC1, APOBEC2, APOBEC3A, APOBEC3B, APOBEC3C, APOBEC3D, APOBEC3F, APOBEC3G, APOBEC3H, ARID1A, ARID1B, ARID2, ARID4A, ARID4B, ASF1A, ASF1B, ASH1L, ASH2L, ASXL1, ASXL2, ASXL3, ATAD2, ATAD2B, ATF2, ATM, ATN1, ATR, ATRX, ATXN7, ATXN7L3, AURKA, AURKB, AURKC, BABAM1, BABAM2, BACC1, BAHD1, BANP, BAP1, BARD1, BAZ1A, BAZ1B, BAZ2A, BAZ2B, BCOR, BCORL1, BMAL1, BMI1, BPTF, BRCA1, BRCA2, BRCC3, BRD1, BRD2, BRD3, BRD4, BRD7, BRD8, BRD9, BRDT, BRMS1, BRMS1L, BRPF1, BRPF3, BRWD1, BRWD3, BTAF1, BUB1, CARM1, CBX1, CBX2, CBX3, CBX4, CBX5, CBX6, CBX7, CBX8, CDC6, CDC73, CDK1, CDK17, CDK2, CDK3, CDK5, CDK7, CDY1, CDY2A, CDYL, CDYL2, CECR2, CHAF1A, CHAF1B, CHD1, CHD1L, CHD2, CHD3, CHD4, CHD5, CHD6, CHD7, CHD8, CHD9, CHEK1, CHRAC1, CHUK, CIRSR, CIT, CLNS1A, CLOCK, CRB2, CREBBP, CTBP1, CTBP2, CTCF, CTCFL, CUL1, CUL2, CUL3, CUL4A, CUL4B, CXXC1, DAPK3, DDB1, DDB2, DDX21, DDX50, DEK, DHX30, DMAP1, DNAJC1, DNAJC2, DNMT1, DNMT3A, DNMT3B, DNMT3L, DNTTIP2, DOT1L, DPF1, DPF2, DPF3, DPPA3, DPY30, DR1, DTX3L, DZIP3, EED, EHMT1, EHMT2, EID1, EID2, EID2B, ELP2, ELP3, ELP4, ELP5, ELP6, EMSY, ENY2, EP300, EP400, EPC1, EPC2, ERCC6, EXOSC1, EXOSC2, EXOSC3, EXOSC4, EXOSC5, EXOSC6, EXOSC7, EXOSC8, EXOSC9, EYA1, EYA2, EYA3, EYA4, EZH1, EZH2, FBL, FOXA1, FTO, GABRG1, GADD45A, GADD45B, GADD45G, GATAD1, GATAD2A, GATAD2B, GFI1, GLYATL1, GLYR1, GSE1, GTF3C4, HASPIN, HAT1, HCFC1, HCFC2, HDAC1, HDAC10, HDAC11, HDAC2, HDAC3, HDAC4, HDAC5, HDAC6, HDAC7, HDAC8, HDAC9, HDGF, HELLS, HIF1AN, HINFP, HIRA, HIRIP3, HJURP, HLCS, HLTF, HMG20A, HMG20B, HMGB1, HMGN1, HMGN2, HMGN3, HMGN4, HMGN5, HNF1A, HP1BP3, HR, HSPA1A, HUWE1, IDH1, IDH2, IKZF1, ING1, ING2, ING3, ING4, ING5, INO80, INO80B, INO80C, INO80D, INO80E, JADE1, JADE2, JADE3, JAK2, JARID2, JDP2, JMJD1C, JMJD6, KANSL1, KANSL2, KANSL3, KAT14, KAT2A, KAT2B, KAT5, KAT6A, KAT6B, KAT7, KAT8, KDM1A, KDM1B, KDM2A, KDM2B, KDM3A, KDM3B, KDM4A, KDM4B, KDM4C, KDM4D, KDM4E, KDM5A, KDM5B, KDM5C, KDM5D, KDM6A, KDM6B, KDM7A, KDM8, KEAP1, KMT2A, KMT2C, KMT2D, KMT2E, KMT5A, KMT5B, KMT5C, L3MBTL1, L3MBTL2, L3MBTL3, L3MBTL4, LAS1L, LEO1, LRWD1, MAP3K7, MAPKAPK3, MASTL, MAX, MAZ, MBD1, MBD2, MBD3, MBD4, MBD5, MBD6, MBIP, MBTD1, MCRS1, MDC1, MEAF6, MECOM, MECP2, MEN1, MGA, MGMT, MLLT1, MLLT10, MORF4L1, MORF4L2, MPHOSPH8, MRGBP, MSH6, MSL1, MSL2, MSL3, MTA1, MTA2, MTA3, MTF2, MYBBP1A, MYO1C, MYSM1, NAA60, NAP1L1, NASP, NAT10, NBN, NCOA1, NCOA2, NCOA3, NCOA6, NCOR1, NCOR2, NEK6, NEK9, NFRKB, NFYB, NIPBL, NOC2L, NPAS2, NPM1, NPM2, NSD1, NSD2, NSD3, NSL1, NUCLEOLIN, OGA, OGT, PAF1, PAK2, PARG, PARP1, PARP2, PARP3, PAXIP1, PBK, PBRM1, PCGF1, PCGF3, PCGF5, PCGF6, PCNA, PDP1, PELP1, PHC1, PHC2, PHC3, PHF1, PHF10, PHF12, PHF13, PHF14, PHF19, PHF2, PHF20, PHF20L1, PHF21A, PHF6, PHF8, PHIP, PIWIL4, PKM, PKN1, POGZ, POLE3, PPM1G, PPP2CA, PPP4C, PPP4R3A, PRDM1, PRDM10, PRDM11, PRDM12, PRDM13, PRDM14, PRDM15, PRDM16, PRDM2, PRDM4, PRDM5, PRDM6, PRDM7, PRDM8, PRDM9, PRKAA1, PRKAA2, PRKAB1, PRKAB2, PRKAG1, PRKAG2, PRKAG3, PRKCA, PRKCB, PRKDC, PRMT1, PRMT2, PRMT5, PRMT6, PRMT7, PRMT8, PRMT9, PRPF31, PRR14, PSIP1, PWWP3A, RAD51, RAD54B, RAD54L, RAD54L2, RAG1, RAG2, RAI1, RARA, RB1, RBBP4, RBBP5, RBBP7, RBX1, RCC1, RCOR1, RCOR3, REST, RING1, RIOX2, RLIM, RNF168, RNF2, RNF20, RNF40, RNF8, RPS6KA3, RPS6KA4, RPS6KA5, RSF1, RUVBL1, RUVBL2, RYBP, SAFB, SAP130, SAP18, SAP25, SAP30, SAP30L, SATB1, SATB2, SCMH1, SCML2, SCML4, SENP1, SENP3, SETD1A, SETD1B, SETD2, SETD3, SETD4, SETD5, SETD6, SETD7, SETD9, SETDB1, SETDB2, SETMAR, SF3B1, SF3B3, SFMBT1, SFMBT2, SFPQ, SGF29, SHPRH, SIN3A, SIN3B, SIRT1, SIRT2, SIRT3, SIRT4, SIRT5, SIRT6, SIRT7, SKP1, SLF1, SMARCA1, SMARCA2, SMARCA4, SMARCA5, SMARCAD1, SMARCAL1, SMARCB1, SMARCC1, SMARCC2, SMARCD1, SMARCD2, SMARCD3, SMARCE1, SMC1A, SMCHD1, SMYD1, SMYD2, SMYD3, SMYD4, SNAI2, SP1, SP100, SP140, SPEN, SPOP, SRCAP, SRSF1, SRSF3, SS18L1, SS18L2, SSRP1, STK4, SUDS3, SUPT16H, SUPT3H, SUPT6H, SUPT7L, SUV39H1, SUV39H2, SUZ12, SYNCRIP, TADA1, TADA2B, TADA3, TAF1, TAF10, TAF12, TAF3, TAF4, TAF5, TAF5L, TAF6, TAF6L, TAF7, TAF8, TAF9B, TDG, TDRD3, TDRD7, TDRKH, TET1, TET2, TET3, TEX10, TLE1, TLE4, TLK1, TLK2, TNP1, TNP2, TONSL, TOP2A, TOP2B, TP53, TP53BP1, TRIM16, TRIM24, TRIM27, TRIM28, TRIM33, TRRAP, TSSK6, TTF2, TTK, TYW5, UBE2A, UBE2B, UBE2D1, UBE2D3, UBE2E1, UBE2H, UBE2N, UBE2T, UBN1, UBR2, UBR5, UCHL5, UHRF2, UIMC1, USP11, USP12, USP15, USP16, USP17L2, USP21, USP22, USP3, USP36, USP44, USP46, USP49, UTY, VDR, VPS72, VRK1, WAC, WDR5, WDR77, WDR82, WSB2, YAF2, YEATS2, YEATS4, YWHAB, YWHAE, YWHAZ, YY1, ZBTB16, ZBTB33, ZBTB38, ZBTB4, ZCWPW1, ZHX1, ZMYM1, ZMYM2, ZMYM3, ZMYM4, ZMYM5, ZMYM6, ZMYND11, ZMYND8, ZNF217, ZNF516, ZNF532, ZNF541, ZNF592, ZNF687, ZNF711, ZNHIT1, ZRANB3, ZZZ3

Column: mmc2.xlsx-Table_S2-Unnamed_1
Caption: the top 100 ER-pathway pairs, involving 31 ERs and 13 immune pathways (Figure 1C; **Table S4**)  Table S4. The top ER-pathway pairs across cancer types
Genes (688): A1CF, ABRAXAS2, ACTB, ACTL6A, ACTL6B, ACTR3B, ACTR5, ACTR6, ACTR8, ADNP, AEBP2, AICDA, AIRE, ALKBH1, ALKBH3, ANP32A, ANP32B, ANP32E, APEX1, APOBEC1, APOBEC2, APOBEC3A, APOBEC3B, APOBEC3C, APOBEC3D, APOBEC3F, APOBEC3G, APOBEC3H, ARID1A, ARID1B, ARID2, ARID4A, ARID4B, ASF1A, ASF1B, ASH1L, ASH2L, ASXL1, ASXL2, ASXL3, ATAD2, ATAD2B, ATF2, ATM, ATN1, ATR, ATRX, ATXN7, ATXN7L3, AURKA, AURKB, AURKC, BABAM1, BABAM2, BACC1, BAHD1, BANP, BAP1, BARD1, BAZ1A, BAZ1B, BAZ2A, BAZ2B, BCOR, BCORL1, BMAL1, BMI1, BPTF, BRCA1, BRCA2, BRCC3, BRD1, BRD2, BRD3, BRD4, BRD7, BRD8, BRD9, BRDT, BRMS1, BRMS1L, BRPF1, BRPF3, BRWD1, BRWD3, BTAF1, BUB1, CARM1, CBX1, CBX2, CBX3, CBX4, CBX5, CBX6, CBX7, CBX8, CDC6, CDC73, CDK1, CDK17, CDK2, CDK3, CDK5, CDK7, CDY1, CDY2A, CDYL, CDYL2, CECR2, CHAF1A, CHAF1B, CHD1, CHD1L, CHD2, CHD3, CHD4, CHD5, CHD6, CHD7, CHD8, CHD9, CHEK1, CHRAC1, CHUK, CIRSR, CIT, CLNS1A, CLOCK, CRB2, CREBBP, CTBP1, CTBP2, CTCF, CTCFL, CUL1, CUL2, CUL3, CUL4A, CUL4B, CXXC1, DAPK3, DDB1, DDB2, DDX21, DDX50, DEK, DHX30, DMAP1, DNAJC1, DNAJC2, DNMT1, DNMT3A, DNMT3B, DNMT3L, DNTTIP2, DOT1L, DPF1, DPF2, DPF3, DPPA3, DPY30, DR1, DTX3L, DZIP3, EED, EHMT1, EHMT2, EID1, EID2, EID2B, ELP2, ELP3, ELP4, ELP5, ELP6, EMSY, ENY2, EP300, EP400, EPC1, EPC2, ERCC6, EXOSC1, EXOSC2, EXOSC3, EXOSC4, EXOSC5, EXOSC6, EXOSC7, EXOSC8, EXOSC9, EYA1, EYA2, EYA3, EYA4, EZH1, EZH2, FBL, FOXA1, FTO, GABRG1, GADD45A, GADD45B, GADD45G, GATAD1, GATAD2A, GATAD2B, GFI1, GLYATL1, GLYR1, GSE1, GTF3C4, HASPIN, HAT1, HCFC1, HCFC2, HDAC1, HDAC10, HDAC11, HDAC2, HDAC3, HDAC4, HDAC5, HDAC6, HDAC7, HDAC8, HDAC9, HDGF, HELLS, HIF1AN, HINFP, HIRA, HIRIP3, HJURP, HLCS, HLTF, HMG20A, HMG20B, HMGB1, HMGN1, HMGN2, HMGN3, HMGN4, HMGN5, HNF1A, HP1BP3, HR, HSPA1A, HUWE1, IDH1, IDH2, IKZF1, ING1, ING2, ING3, ING4, ING5, INO80, INO80B, INO80C, INO80D, INO80E, JADE1, JADE2, JADE3, JAK2, JARID2, JDP2, JMJD1C, JMJD6, KANSL1, KANSL2, KANSL3, KAT2A, KAT2B, KAT5, KAT6A, KAT6B, KAT7, KAT8, KDM1A, KDM1B, KDM2A, KDM2B, KDM3A, KDM3B, KDM4A, KDM4B, KDM4C, KDM4D, KDM4E, KDM5A, KDM5B, KDM5C, KDM5D, KDM6A, KDM6B, KDM7A, KDM8, KEAP1, KMT2A, KMT2C, KMT2D, KMT2E, KMT5A, KMT5B, KMT5C, L3MBTL1, L3MBTL2, L3MBTL3, L3MBTL4, LAS1L, LEO1, LRWD1, MAP3K7, MAPKAPK3, MASTL, MAX, MAZ, MBD1, MBD2, MBD3, MBD4, MBD5, MBD6, MBIP, MBTD1, MCRS1, MDC1, MEAF6, MECOM, MECP2, MEN1, MGA, MGMT, MLLT1, MLLT10, MLLT6, MORF4L1, MORF4L2, MPHOSPH8, MRGBP, MSH6, MSL1, MSL2, MSL3, MTA1, MTA2, MTA3, MTF2, MYBBP1A, MYO1C, MYSM1, NAA60, NAP1L1, NASP, NAT10, NBN, NCOA1, NCOA2, NCOA3, NCOA6, NCOR1, NCOR2, NEK6, NEK9, NFRKB, NFYB, NIPBL, NOC2L, NPAS2, NPM1, NPM2, NSD1, NSD2, NSD3, NSL1, NUCLEOLIN, OGA, OGT, PAF1, PAK2, PARG, PARP1, PARP2, PARP3, PAXIP1, PBK, PBRM1, PCGF1, PCGF2, PCGF3, PCGF5, PCGF6, PCNA, PDP1, PELP1, PHC1, PHC2, PHC3, PHF1, PHF10, PHF12, PHF13, PHF14, PHF19, PHF2, PHF20, PHF20L1, PHF21A, PHF6, PHF8, PHIP, PIWIL4, PKM, PKN1, POGZ, POLE3, PPM1G, PPP2CA, PPP4C, PPP4R3A, PPP4R3B, PRDM1, PRDM10, PRDM11, PRDM12, PRDM13, PRDM14, PRDM15, PRDM16, PRDM2, PRDM4, PRDM5, PRDM6, PRDM7, PRDM8, PRDM9, PRKAA1, PRKAA2, PRKAB1, PRKAB2, PRKAG1, PRKAG2, PRKAG3, PRKCA, PRKCB, PRKDC, PRMT1, PRMT2, PRMT5, PRMT6, PRMT7, PRMT8, PRMT9, PRPF31, PRR14, PSIP1, RAD51, RAD54B, RAD54L, RAD54L2, RAG1, RAG2, RAI1, RARA, RB1, RBBP4, RBBP5, RBBP7, RBX1, RCC1, RCOR1, RCOR3, REST, RING1, RIOX1, RIOX2, RLIM, RNF168, RNF2, RNF20, RNF40, RNF8, RPS6KA3, RPS6KA4, RPS6KA5, RSF1, RUVBL1, RUVBL2, RYBP, SAFB, SAP130, SAP18, SAP25, SAP30, SAP30L, SATB1, SATB2, SCMH1, SCML2, SCML4, SENP1, SENP3, SETD1A, SETD1B, SETD2, SETD3, SETD4, SETD5, SETD6, SETD7, SETD9, SETDB1, SETDB2, SETMAR, SF3B1, SF3B3, SFMBT1, SFMBT2, SFPQ, SGF29, SHPRH, SIN3A, SIN3B, SIRT1, SIRT2, SIRT3, SIRT4, SIRT5, SIRT6, SIRT7, SKP1, SLF1, SMARCA1, SMARCA2, SMARCA4, SMARCA5, SMARCAD1, SMARCAL1, SMARCB1, SMARCC1, SMARCC2, SMARCD1, SMARCD2, SMARCD3, SMARCE1, SMC1A, SMCHD1, SMYD1, SMYD2, SMYD3, SMYD4, SNAI2, SP1, SP100, SP140, SPEN, SPOP, SRCAP, SRSF1, SRSF3, SS18L1, SS18L2, SSRP1, STK4, SUDS3, SUPT16H, SUPT3H, SUPT6H, SUPT7L, SUV39H1, SUV39H2, SUZ12, SYNCRIP, TADA1, TADA2A, TADA2B, TADA3, TAF1, TAF10, TAF12, TAF3, TAF4, TAF5, TAF5L, TAF6, TAF6L, TAF7, TAF8, TAF9, TAF9B, TDG, TDRD3, TDRD7, TDRKH, TET1, TET2, TET3, TEX10, TLE1, TLE4, TLK1, TLK2, TNP1, TNP2, TONSL, TOP2A, TOP2B, TP53, TP53BP1, TRIM16, TRIM24, TRIM27, TRIM28, TRIM33, TRRAP, TSSK6, TTF2, TTK, TYW5, UBE2A, UBE2B, UBE2D1, UBE2D3, UBE2E1, UBE2H, UBE2N, UBE2T, UBN1, UBR2, UBR5, UCHL5, UHRF1, UHRF2, UIMC1, USP11, USP12, USP15, USP16, USP17L2, USP21, USP22, USP3, USP36, USP44, USP46, USP49, UTY, VDR, VPS72, VRK1, WAC, WDR5, WDR77, WDR82, WSB2, YAF2, YEATS2, YEATS4, YWHAB, YWHAE, YWHAZ, YY1, ZBTB16, ZBTB33, ZBTB38, ZBTB4, ZCWPW1, ZHX1, ZMYM1, ZMYM2, ZMYM3, ZMYM4, ZMYM5, ZMYM6, ZMYND11, ZMYND8, ZNF217, ZNF516, ZNF532, ZNF541, ZNF592, ZNF687, ZNF711, ZNHIT1, ZRANB3, ZZZ3

Column: mmc2.xlsx-Table_S4-Table_S4_The_top_ER-pathway_pairs_across_cancer_types
Caption: the top 100 ER-pathway pairs, involving 31 ERs and 13 immune pathways (Figure 1C; **Table S4**)  Table S4. The top ER-pathway pairs across cancer types
Genes (583): A1CF, ABRAXAS2, ACTB, ACTL6A, ACTL6B, ACTR3B, ACTR5, ACTR8, ADNP, AEBP2, AICDA, AIRE, ALKBH3, ANP32A, ANP32B, ANP32E, APEX1, APOBEC1, APOBEC2, APOBEC3A, APOBEC3B, APOBEC3C, APOBEC3D, APOBEC3F, APOBEC3G, APOBEC3H, ARID1A, ARID1B, ARID2, ARID4A, ASF1A, ASF1B, ASH1L, ASH2L, ASXL1, ASXL3, ATAD2, ATF2, ATN1, ATR, ATXN7, AURKA, AURKB, AURKC, BABAM1, BABAM2, BACC1, BAHD1, BANP, BAP1, BARD1, BAZ1A, BAZ2A, BCOR, BCORL1, BMAL1, BMI1, BRCA1, BRCC3, BRD3, BRD4, BRD7, BRD8, BRD9, BRDT, BRMS1, BRMS1L, BRPF1, BRPF3, BRWD1, BRWD3, BTAF1, CARM1, CBX1, CBX2, CBX3, CBX4, CBX5, CBX6, CBX7, CBX8, CDC6, CDK1, CDK17, CDK2, CDK3, CDK5, CDK7, CDYL, CDYL2, CECR2, CHAF1B, CHD1, CHD1L, CHD2, CHD3, CHD4, CHD5, CHD6, CHD7, CHD8, CHD9, CHEK1, CHRAC1, CHUK, CIRSR, CIT, CLNS1A, CLOCK, CRB2, CREBBP, CTBP1, CTBP2, CTCF, CTCFL, CUL1, CUL3, CUL4A, CXXC1, DAPK3, DDB1, DDB2, DDX50, DEK, DHX30, DMAP1, DNAJC1, DNMT1, DNMT3A, DNMT3B, DNMT3L, DNTTIP2, DOT1L, DPF1, DPF2, DPF3, DPPA3, DPY30, DR1, DTX3L, EED, EHMT1, EHMT2, EID1, EID2, EID2B, ELP2, ELP3, ELP4, ELP5, ELP6, ENY2, EPC1, EPC2, ERCC6, EXOSC1, EXOSC2, EXOSC3, EXOSC4, EXOSC5, EXOSC6, EXOSC7, EXOSC8, EXOSC9, EYA1, EYA2, EYA3, EYA4, FBL, FOXA1, FTO, GABRG1, GADD45A, GADD45B, GADD45G, GATAD1, GATAD2A, GFI1, GLYATL1, GLYR1, GSE1, GTF3C4, HASPIN, HCFC1, HCFC2, HDAC1, HDAC10, HDAC11, HDAC3, HDAC4, HDAC5, HDAC6, HDAC7, HDAC8, HDAC9, HDGF, HELLS, HIF1AN, HINFP, HIRA, HIRIP3, HJURP, HLCS, HMG20A, HMG20B, HMGB1, HMGN1, HMGN2, HMGN3, HMGN5, HNF1A, HP1BP3, HR, HSPA1A, HUWE1, IDH1, IDH2, IKZF1, ING1, ING2, ING4, ING5, INO80B, INO80C, INO80D, INO80E, JADE1, JADE2, JADE3, JAK2, JARID2, JDP2, JMJD1C, JMJD6, KANSL1, KANSL3, KAT2A, KAT2B, KAT5, KAT6A, KAT6B, KAT7, KAT8, KDM1A, KDM1B, KDM2A, KDM2B, KDM3A, KDM3B, KDM4A, KDM4B, KDM4C, KDM4D, KDM4E, KDM5A, KDM5B, KDM5C, KDM5D, KDM6A, KDM6B, KDM7A, KDM8, KEAP1, KMT2A, KMT2C, KMT2E, KMT5B, KMT5C, L3MBTL1, L3MBTL2, L3MBTL3, L3MBTL4, LAS1L, LEO1, LRWD1, MAPKAPK3, MAX, MAZ, MBD1, MBD2, MBD3, MBD4, MBD5, MBD6, MBIP, MCRS1, MECOM, MECP2, MEN1, MGA, MGMT, MLLT1, MLLT10, MORF4L2, MRGBP, MSH6, MSL1, MSL2, MSL3, MTA1, MTA2, MTA3, MTF2, MYBBP1A, MYO1C, MYSM1, NAA60, NAP1L1, NASP, NAT10, NBN, NCOA1, NCOA2, NCOA3, NCOA6, NCOR1, NCOR2, NEK6, NEK9, NFRKB, NIPBL, NOC2L, NPAS2, NPM1, NPM2, NSD1, NSD2, NSD3, OGA, OGT, PAF1, PAK2, PARG, PARP1, PARP3, PBK, PBRM1, PCGF1, PCGF3, PCGF5, PCNA, PDP1, PHC1, PHC2, PHC3, PHF1, PHF10, PHF12, PHF13, PHF14, PHF19, PHF2, PHF20, PHF20L1, PHF21A, PHF6, PHF8, PIWIL4, PKM, PKN1, POLE3, PPM1G, PPP2CA, PPP4C, PRDM1, PRDM10, PRDM11, PRDM12, PRDM13, PRDM14, PRDM15, PRDM16, PRDM2, PRDM4, PRDM5, PRDM6, PRDM7, PRDM8, PRDM9, PRKAA2, PRKAB1, PRKAG2, PRKAG3, PRKCA, PRKCB, PRMT1, PRMT2, PRMT5, PRMT6, PRMT7, PRMT8, PRMT9, PRPF31, PRR14, PSIP1, RAD51, RAD54B, RAD54L, RAD54L2, RAG1, RAG2, RAI1, RARA, RB1, RBBP5, RBBP7, RBX1, RCC1, RCOR1, REST, RING1, RIOX2, RLIM, RNF168, RNF2, RNF20, RNF40, RNF8, RPS6KA3, RPS6KA4, RPS6KA5, RSF1, RUVBL1, RUVBL2, RYBP, SAFB, SAP130, SAP18, SAP25, SAP30, SAP30L, SATB1, SATB2, SCMH1, SCML2, SCML4, SENP1, SENP3, SETD1A, SETD2, SETD3, SETD4, SETD5, SETD6, SETD7, SETD9, SETDB1, SETMAR, SF3B3, SFMBT1, SFMBT2, SFPQ, SGF29, SIRT1, SIRT2, SIRT3, SIRT4, SIRT6, SIRT7, SKP1, SMARCA1, SMARCA2, SMARCA4, SMARCA5, SMARCAL1, SMARCB1, SMARCC2, SMARCD1, SMARCD2, SMARCD3, SMARCE1, SMCHD1, SMYD1, SMYD2, SMYD3, SNAI2, SP1, SP100, SP140, SPEN, SPOP, SRCAP, SRSF3, SS18L1, SS18L2, SSRP1, STK4, SUPT16H, SUPT3H, SUPT6H, SUPT7L, SUV39H1, SUZ12, SYNCRIP, TADA2B, TADA3, TAF10, TAF12, TAF3, TAF5, TAF5L, TAF7, TAF8, TAF9, TAF9B, TDRD3, TDRD7, TDRKH, TET1, TET2, TET3, TEX10, TLE1, TLE4, TLK2, TONSL, TOP2A, TOP2B, TP53, TRIM16, TRIM24, TRIM27, TRIM28, TRIM33, TSSK6, TYW5, UBE2A, UBE2B, UBE2D1, UBE2D3, UBE2E1, UBE2H, UBE2N, UBE2T, UBN1, UBR2, UBR5, UHRF2, UIMC1, USP11, USP12, USP15, USP17L2, USP21, USP22, USP3, USP36, USP44, USP46, USP49, UTY, VDR, VPS72, VRK1, WAC, WDR5, WDR77, WDR82, WSB2, YEATS2, YEATS4, YWHAB, YWHAE, YWHAZ, ZBTB16, ZBTB33, ZBTB38, ZBTB4, ZCWPW1, ZHX1, ZMYM1, ZMYM4, ZMYM5, ZMYND11, ZMYND8, ZNF217, ZNF516, ZNF532, ZNF541, ZNF687, ZNF711, ZNHIT1, ZRANB3

Column: mmc2.xlsx-Table_S4-Unnamed_4
Caption: the top 100 ER-pathway pairs, involving 31 ERs and 13 immune pathways (Figure 1C; **Table S4**)  Table S4. The top ER-pathway pairs across cancer types
Genes (585): A1CF, ABRAXAS2, ACTB, ACTL6A, ACTL6B, ACTR3B, ACTR5, ACTR8, ADNP, AEBP2, AICDA, AIRE, AK6, ALKBH3, ANP32A, ANP32B, ANP32E, APEX1, APOBEC1, APOBEC2, APOBEC3A, APOBEC3B, APOBEC3C, APOBEC3D, APOBEC3F, APOBEC3G, APOBEC3H, ARID1A, ARID1B, ARID2, ARID4A, ASF1A, ASF1B, ASH1L, ASH2L, ASXL1, ASXL3, ATAD2, ATF2, ATN1, ATR, ATXN7, AURKA, AURKB, AURKC, BABAM1, BABAM2, BACC1, BAHD1, BANP, BAP1, BARD1, BAZ1A, BAZ2A, BCOR, BCORL1, BMAL1, BMI1, BRCA1, BRCC3, BRD3, BRD4, BRD7, BRD8, BRD9, BRDT, BRMS1, BRMS1L, BRPF1, BRPF3, BRWD1, BRWD3, BTAF1, CARM1, CBX1, CBX2, CBX3, CBX4, CBX5, CBX6, CBX7, CBX8, CDC6, CDK1, CDK17, CDK2, CDK3, CDK5, CDK7, CDYL, CDYL2, CECR2, CHAF1B, CHD1, CHD1L, CHD2, CHD3, CHD4, CHD5, CHD6, CHD7, CHD8, CHD9, CHEK1, CHRAC1, CHUK, CIRSR, CIT, CLNS1A, CLOCK, CRB2, CREBBP, CTBP1, CTBP2, CTCF, CTCFL, CUL1, CUL3, CUL4A, CXXC1, DAPK3, DDB1, DDB2, DDX50, DEK, DHX30, DMAP1, DNAJC1, DNMT1, DNMT3A, DNMT3B, DNMT3L, DNTTIP2, DOT1L, DPF1, DPF2, DPF3, DPPA3, DPY30, DR1, DTX3L, EED, EHMT1, EHMT2, EID1, EID2, EID2B, ELP2, ELP3, ELP4, ELP5, ELP6, ENY2, EPC1, EPC2, ERCC6, EXOSC1, EXOSC2, EXOSC3, EXOSC4, EXOSC5, EXOSC6, EXOSC7, EXOSC8, EXOSC9, EYA1, EYA2, EYA3, EYA4, FBL, FOXA1, FTO, GABRG1, GADD45A, GADD45B, GADD45G, GATAD1, GATAD2A, GFI1, GLYATL1, GLYR1, GSE1, GTF3C4, HASPIN, HCFC1, HCFC2, HDAC1, HDAC10, HDAC11, HDAC3, HDAC4, HDAC5, HDAC6, HDAC7, HDAC8, HDAC9, HDGF, HELLS, HIF1AN, HINFP, HIRA, HIRIP3, HJURP, HLCS, HMG20A, HMG20B, HMGB1, HMGN1, HMGN2, HMGN3, HMGN5, HNF1A, HP1BP3, HR, HSPA1A, HUWE1, IDH1, IDH2, IKZF1, ING1, ING2, ING4, ING5, INO80B, INO80C, INO80D, INO80E, JADE1, JADE2, JADE3, JAK2, JARID2, JDP2, JMJD1C, JMJD6, KANSL1, KANSL3, KAT14, KAT2A, KAT2B, KAT5, KAT6A, KAT6B, KAT7, KAT8, KDM1A, KDM1B, KDM2A, KDM2B, KDM3A, KDM3B, KDM4A, KDM4B, KDM4C, KDM4D, KDM4E, KDM5A, KDM5B, KDM5C, KDM5D, KDM6A, KDM6B, KDM7A, KDM8, KEAP1, KMT2A, KMT2C, KMT2E, KMT5B, KMT5C, L3MBTL1, L3MBTL2, L3MBTL3, L3MBTL4, LAS1L, LEO1, LRWD1, MAPKAPK3, MAX, MAZ, MBD1, MBD2, MBD3, MBD4, MBD5, MBD6, MBIP, MCRS1, MECOM, MECP2, MEN1, MGA, MGMT, MLLT1, MLLT10, MORF4L2, MRGBP, MSH6, MSL1, MSL2, MSL3, MTA1, MTA2, MTA3, MTF2, MYBBP1A, MYO1C, MYSM1, NAA60, NAP1L1, NASP, NAT10, NBN, NCOA1, NCOA2, NCOA3, NCOA6, NCOR1, NCOR2, NEK6, NEK9, NFRKB, NIPBL, NOC2L, NPAS2, NPM1, NPM2, NSD1, NSD2, NSD3, OGA, OGT, PAF1, PAK2, PARG, PARP1, PARP3, PBK, PBRM1, PCGF1, PCGF3, PCGF5, PCNA, PDP1, PHC1, PHC2, PHC3, PHF1, PHF10, PHF12, PHF13, PHF14, PHF19, PHF2, PHF20, PHF20L1, PHF21A, PHF6, PHF8, PIWIL4, PKM, PKN1, POLE3, PPM1G, PPP2CA, PPP4C, PRDM1, PRDM10, PRDM11, PRDM12, PRDM13, PRDM14, PRDM15, PRDM16, PRDM2, PRDM4, PRDM5, PRDM6, PRDM7, PRDM8, PRDM9, PRKAA2, PRKAB1, PRKAG2, PRKAG3, PRKCA, PRKCB, PRMT1, PRMT2, PRMT5, PRMT6, PRMT7, PRMT8, PRMT9, PRPF31, PRR14, PSIP1, PWWP3A, RAD51, RAD54B, RAD54L, RAD54L2, RAG1, RAG2, RAI1, RARA, RB1, RBBP5, RBBP7, RBX1, RCC1, RCOR1, REST, RING1, RIOX2, RLIM, RNF168, RNF2, RNF20, RNF40, RNF8, RPS6KA3, RPS6KA4, RPS6KA5, RSF1, RUVBL1, RUVBL2, RYBP, SAFB, SAP130, SAP18, SAP25, SAP30, SAP30L, SATB1, SATB2, SCMH1, SCML2, SCML4, SENP1, SENP3, SETD1A, SETD2, SETD3, SETD4, SETD5, SETD6, SETD7, SETD9, SETDB1, SETMAR, SF3B3, SFMBT1, SFMBT2, SFPQ, SGF29, SIRT1, SIRT2, SIRT3, SIRT4, SIRT6, SIRT7, SKP1, SMARCA1, SMARCA2, SMARCA4, SMARCA5, SMARCAL1, SMARCB1, SMARCC2, SMARCD1, SMARCD2, SMARCD3, SMARCE1, SMCHD1, SMYD1, SMYD2, SMYD3, SNAI2, SP1, SP100, SP140, SPEN, SPOP, SRCAP, SRSF3, SS18L1, SS18L2, SSRP1, STK4, SUPT16H, SUPT3H, SUPT6H, SUPT7L, SUV39H1, SUZ12, SYNCRIP, TADA2B, TADA3, TAF10, TAF12, TAF3, TAF5, TAF5L, TAF7, TAF8, TAF9B, TDRD3, TDRD7, TDRKH, TET1, TET2, TET3, TEX10, TLE1, TLE4, TLK2, TONSL, TOP2A, TOP2B, TP53, TRIM16, TRIM24, TRIM27, TRIM28, TRIM33, TSSK6, TYW5, UBE2A, UBE2B, UBE2D1, UBE2D3, UBE2E1, UBE2H, UBE2N, UBE2T, UBN1, UBR2, UBR5, UHRF2, UIMC1, USP11, USP12, USP15, USP17L2, USP21, USP22, USP3, USP36, USP44, USP46, USP49, UTY, VDR, VPS72, VRK1, WAC, WDR5, WDR77, WDR82, WSB2, YEATS2, YEATS4, YWHAB, YWHAE, YWHAZ, ZBTB16, ZBTB33, ZBTB38, ZBTB4, ZCWPW1, ZHX1, ZMYM1, ZMYM4, ZMYM5, ZMYND11, ZMYND8, ZNF217, ZNF516, ZNF532, ZNF541, ZNF687, ZNF711, ZNHIT1, ZRANB3
